Gene lists read by software from the paper's tables and supplementary files (Rummagene). Names were converted to human gene symbols, whatever the organism studied; row order is not kept.

Genes (12): BBS9 C12orf57 C2 C3 C4A C5 C6 C7 C9 PLAC8 SUPT20H TBL1XR1
Column: ECE3-14-e70206.nxml-TABLE_1-Sample_name; ECE3-14-e70206-s001.docx-1-Population_code; ECE3-14-e70206-s001.docx-2-Population_code; ECE3-14-e70206-s001.docx-3-Population_code

Genes (11): BBS9 C2 C3 C4A C5 C6 C7 C9 PLAC8 SUPT20H TBL1XR1
Column: ECE3-14-e70206-s001.docx-0-Sample_name; ECE3-14-e70206-s001.docx-8-code

Paper: PMC11362505
